Source: Rummagene, which extracts columns of genes from supplementary tables. Genes are given as human symbols even where the study used another organism, and not in the table's order.

Genes (10): KCNQ1, IGF2BP2, HNF1B, IRS1, PPARG, TCF7L2, CDKAL1, ADCY5, HNF4A, SLC30A8
Column: 42003_2022_3248_MOESM3_ESM.xlsx-Supp_Data_4-Unnamed_8
Caption: of the DIAbetes Meta-ANalysis of Trans-Ethnic association studies (DIAMANTE) project, we combined data from **1**  Supplementary Data 1-26

Genes (43): FMO5, HEBP2, SNTA1, NHSL1, RPP14, ABRACL, EIF2S2, ZBTB6, DNASE1L3, ABHD6, MFHAS1, NOP58, PRKAB2, AVPI1, LRRC32, CHD1L, PGAM1, PXMP4, EMB, CBFA2T2, NECAB3, STRBP, ERI1, BMPR2, LRP12, PARP8, WAPL, PPP1R3B, RC3H2, CCDC28A, EXOSC1, SLC25A26, CRNKL1, OLFM4, RRP12, FRAT2, FAM117B, FRAT1, PDHB, ARHGAP19, CHMP4B, LRIG1, MMS19
Column: 42003_2022_3248_MOESM3_ESM.xlsx-Supp_Data_16-Unnamed_8
Caption: of the DIAbetes Meta-ANalysis of Trans-Ethnic association studies (DIAMANTE) project, we combined data from **1**  Supplementary Data 1-26

Genes (44): LRIG1, LRP12, PRKAB2, PGAM1, EXOSC1, PARP8, CHD1L, AVPI1, PRAG1, CHMP4B, RPP14, HEBP2, RC3H2, LRRC32, FAM117B, WAPL, NOP58, EIF2S2, NECAB3, SNTA1, ARHGAP19, NHSL1, MFHAS1, ERI1, EMB, SLC25A26, ZBTB6, CCDC28A, STRBP, MMS19, FRAT2, FMO5, PPP1R3B, FRAT1, ABRACL, ABHD6, RRP12, OLFM4, DNASE1L3, PDHB, CBFA2T2, PXMP4, CRNKL1, BMPR2
Column: 42003_2022_3248_MOESM3_ESM.xlsx-Supp_Data_16-Unnamed_9; 42003_2022_3248_MOESM3_ESM.xlsx-Supp_Data_18-Unnamed_1; 42003_2022_3248_MOESM3_ESM.xlsx-Supp_Data_19-Unnamed_1
Caption: of the DIAbetes Meta-ANalysis of Trans-Ethnic association studies (DIAMANTE) project, we combined data from **1**  Supplementary Data 1-26

Genes (33): NHSL1, EMSY, EMB, CFAP61, PXK, ERI1, MICOS10-NBL1, CITED2, HOGA1, ABHD6, ACER3, GOLGA7B, CDK5RAP1, AVPI1, UBXN10, GRID1, LDB3, ACOX2, ARHGAP19, CBFA2T2, NBPF11, LRP12, VWA5B1, CAMK2N1, FAM117B, PGAM1, MFHAS1, CFAP20DC, R3HCC1L, FAM86B1, LOXL4, INAFM2, SFRP5
Column: 42003_2022_3248_MOESM3_ESM.xlsx-Supp_Data_17-Unnamed_3
Caption: of the DIAbetes Meta-ANalysis of Trans-Ethnic association studies (DIAMANTE) project, we combined data from **1**  Supplementary Data 1-26

Genes (22): CFAP61, THBS1, LRP12, EMB, PRKAB2, EMSY, VWA5B1, CBFA2T2, FAM90A9, CEP120, LONRF1, RABGAP1, KCTD6, FRAT2, SUGCT, NHSL1, FLNB, BMPR2, GRID1, MFHAS1, SLC25A26, PRAG1
Column: 42003_2022_3248_MOESM3_ESM.xlsx-Supp_Data_21-Unnamed_6
Caption: of the DIAbetes Meta-ANalysis of Trans-Ethnic association studies (DIAMANTE) project, we combined data from **1**  Supplementary Data 1-26

Genes (9): NHSL1, LRP12, BMPR2, MFHAS1, PRKAB2, SLC25A26, EMB, FRAT2, CBFA2T2
Column: 42003_2022_3248_MOESM3_ESM.xlsx-Supp_Data_22-Unnamed_2
Caption: of the DIAbetes Meta-ANalysis of Trans-Ethnic association studies (DIAMANTE) project, we combined data from **1**  Supplementary Data 1-26

Paper: PMC8991226
